Gene lists read by software from the paper's tables and supplementary files (Rummagene). Names were converted to human gene symbols, whatever the organism studied; row order is not kept.

Genes (21): PTEN, PIK3CA, CDK4, WHR1, EZH2, RAC1, RB1, BRAF, GNA11, TP53, PPP6C, KIT, CDKN2A, HRAS, SF3B1, GNAQ, CTNNB1, NRAS, NF1, BAP1, ARID2
Column: 41467_2018_5063_MOESM7_ESM.xlsx-mutationsInDriverGenes_withDriv-Unnamed_1
Caption: Supplementary Data 4

Paper: PMC6039447
